Paper: PMC6160740
Gene lists read by software from the paper's tables and supplementary files (Rummagene). Names were converted to human gene symbols, whatever the organism studied; row order is not kept.

Column: fpls-09-01362.nxml--Feature; fpls-09-01362.nxml--Unnamed_0
Caption: Table **6**  Correlation coefficient matrices among ground-measured seedling counting and 15 shape features for Stage 1 (above diagonal) and Stage 2 (below diagonal)yF1F2F3F4F5F6F7F8F9F10F11F12F13F14F15
Genes (10): ATP5PF F10 F11 F12 F2 F3 F5 F7 F8 F9
